Gene lists read by software from the paper's tables and supplementary files (Rummagene). Names were converted to human gene symbols, whatever the organism studied; row order is not kept.

Genes (14): ANPEP, CD14, CD19, CD2, CD4, CD5, CD6, CD7, CD8A, CD9, CR2, FUT4, ITGB2, MME
Column: 12870_2024_Article_4825.nxml-Table_4-Plant_Class

Paper: PMC10895770
